Paper: PMC12697291
Source: Rummagene, which extracts columns of genes from supplementary tables. Genes are given as human symbols even where the study used another organism, and not in the table's order.

Column: IANN_57_2600171.nxml-Table_2-Ubiquitination-related_enzymes
Genes (10): ATF6 TRAF2 PKM TRAF6 DPP4 UBD ERN1 PML AHR USP2
